Gene lists read by software from the paper's tables and supplementary files (Rummagene). Names were converted to human gene symbols, whatever the organism studied; row order is not kept.

Genes (1054): PIK3CD, PGC, CLIC4, ATP10B, KIF2A, NTHL1, POLR3A, MYH11, PIK3R4, STAG1, MKLN1, SNCAIP, ANLN, NPM2, GRK2, CTSD, MS4A2, PLA2G4F, ATP1A4, MYB, HCK, PICK1, ETV5, NTF3, PHLPP1, WHAMM, PIAS2, SYT2, CIDEB, NPFFR2, CDKN2C, SLC34A1, LCN15, INPPL1, PCLAF, ELANE, AGER, HOXA7, RBBP4, RPL19, BCAP31, GRB2, FUT6, SLC1A2, NPY1R, GREM2, FNBP1L, CHPT1, BYSL, TGFB3, PDGFC, S100A10, RHOQ, KSR1, LRP8, HLA-DQB2, DNM1L, PBLD, ATG14, GDF10, ENC1, AMIGO1, UBE2Q1, CACUL1, CRB3, ZMYND11, SERPINE1, MAVS, POU3F3, IFT140, CCL21, DIABLO, CLVS1, NPR1, H4C13, HSPB1, CHCHD6, FER, SLC10A2, GOLGA4, SLC25A21, TRABD2A, RPRD1B, WNT3A, PPAT, SREBF1, DDAH1, TOPORS, LY86, ERBB3, GOPC, TWIST1, TIMM21, FANCM, CTR9, CNTN1, KIDINS220, HLA-DQA2, VEGFA, MEF2D, SLIT2, KEL, RPP40, HYDIN, ASCL1, PCCA, TTYH1, STX4, TNF, ALDH1L2, FGFR1, ENSA, PGLYRP1, EED, ZC3H8, MAT1A, SLC22A7, CCL11, CHRNA4, SLC32A1, RPP25, IFT56, NDUFA3, GCH1, MRPL48, WNT9A, TRPC4, BAK1, AFG3L2, FBXW7, CD109, GATA3, MIF, SERINC2, AKAP1, FERMT1, AP3S1, HAND2, CENPW, OPHN1, PTK6, UBE2V1, TCTN1, TIE1, SYNGAP1, RAB12, AGTRAP, ABL1, CPNE7, HPRT1, ANGPT2, CHEK2, SCNN1D, CUX1, IMPDH2, CHMP4B, PSMD1, CYP11A1, ATP13A2, PLA2G4A, MBD3, ACTN2, PTGER3, CLSPN, NMB, CAV1, PSME3, HACL2, ID2, PDHA1, SHISA9, RPA1, CRHR2, TMT1B, DAB2IP, TRPA1, CAPZA2, TEP1, IL1B, SCIN, AIFM2, NPHP1, CACNG4, OPN1LW, IFT74, SH3BP4, CLTA, ZNF830, DACH1, OR4F16, BCL10, KIF20B, GRIK3, CSTB, COL5A1, CNGA4, SYT8, AGAP5, OR5L1, CDK5, LDLRAP1, DNAJA1, SCRIB, DMRTA2, ADRA2B, SIRT1, AK4, LRIF1, EIF5, H2BC1, CLTC, CPNE9, SLC35A5, USB1, GNAI1, CCR1, PGAP2, ARSB, MVP, ATP6V0D1, RNPS1, PRKCE, SCN11A, FOXO3, MRPL16, DYNC1I2, MRGPRX4, EAPP, SCARF1, PPP1R15A, LAMTOR4, GHRL, HFE, CACNB4, RPE65, CLASP1, SF3A2, LHCGR, PFKL, AMACR, PAQR8, PRG4, JUN, IFNA7, SOX4, ROPN1B, COLQ, NETO2, KRT10, OS9, PSMC5, UBR5, FBXL3, BMP5, ETS2, PIP5KL1, MBIP, CXCL12, DYNLT4, ACVR2A, UBE2K, ADCY4, SMAD3, CASP5, SIX4, MAPK4, VEGFB, ARIH2, IL18BP, KCNE4, SMDT1, SMAD2, PRKD1, ATF4, USP17L2, EXOSC9, IGF2BP1, RAB8A, TWF2, GLRA1, TOMM7, SGK1, KIN, CACNA1D, IRAK3, ARHGEF17, MOV10, CACNG1, EGLN1, INPP5J, RGS2, ITGA2, ENOPH1, RRP1, EIF5A2, TPPP, FXYD1, LXN, MYH10, PSMB2, OR51E2, DHX37, PABPC4, ATF2, ATP6V1C1, STRA6, PECAM1, VAMP5, PLCG2, MUC1, IL15, NCR1, GTF2E1, KL, KRTAP22-1, ADGRB3, RUNX2, RTRAF, COX6B2, AP1AR, IFIT1, CMTM1, CDHR1, PTPRC, PSMD8, PTPRN, SLIT3, SGTA, IL12B, RTP3, PRSS12, MAP2K2, MACROH2A2, CNOT3, CDKN2B, KPNA7, HGF, MAPK1, TULP1, SELENON, JPH3, MRPL55, MIER1, C5AR2, ARF1, WASL, FZD4, EDN1, USP34, ADRA1B, PPP1R27, PROX1, PSMD9, SLC17A6, NPR3, CARMIL1, NIPBL, NAA30, AJUBA, TBL1X, PTPRT, FZD6, PUM1, GK, ACVR1B, JAK2, RBM8A, ADARB1, HPS4, UBE2J1, CDK5R1, TP53BP1, DEFB132, ASH2L, ABCG8, WDR33, IFNW1, PRKCD, FBXO31, FHL1, FBXW8, ZC3HAV1, DAXX, NCOA6, EGF, NDUFB11, SYCE1L, PLXNB2, EPHB4, MARK1, GPR17, DENND4B, CX3CL1, SLC25A53, ITGB3, HDAC8, EDN3, RPL36, CRLF1, SYTL5, NUDT6, RASAL3, MCMBP, MUS81, HACL1, GSTO1, ACIN1, IFITM2, TRIM39, JAM3, COL16A1, USH1G, SEMA4C, WNK3, RHOA, RIPOR2, GZMB, DYNAP, KCNN1, ITGA7, USO1, TXNIP, CACTIN, IPO8, VPS28, DTD1, HIPK2, MS4A1, DHRS3, RAB5A, ELMOD1, BRF1, MRPL27, PIK3R2, PLK3, TGFBR1, EGFR, MAN1A2, CACNG8, DOK2, MED7, NPC1L1, PPP2R1A, MTHFD1L, OXR1, EZR, EPN2, P2RX4, ADORA1, BTBD3, IGF2BP3, MAD2L2, STARD3, RELA, SLC4A8, ZNF677, TMEFF2, BDKRB1, UPF2, ARRB2, FBLL1, BARD1, VCAM1, CYP1B1, XIAP, SOAT1, S100A8, SND1, CD63, C8orf44-SGK3, CCL16, AQP1, AGO1, CYP17A1, IFI16, FAS, AP1B1, VPS33B, RPL18A, CALR3, UNC93B1, PPCS, GNAL, PTPN11, MEA1, LRP1, NEK10, SEMA5B, KLF16, EDARADD, ECSIT, GPSM1, CD300LG, C20orf173, MCU, PTK2B, SLC8A1, DLGAP3, SOX9, RICTOR, PLEKHG2, PDE4B, NRG4, UNC13D, CUL3, HS3ST2, MRPL44, CRTC3, COX7A2L, BMP4, PODN, COL15A1, CAMK2A, AVPI1, EDNRA, SLC35B3, MYH2, RNF4, HLCS, HERPUD1, SLC35D1, NFKB2, NUDT16, KCNJ11, FERRY3, GSN, FOXP3, TGFBR2, EP300, SPTAN1, FMN1, NTRK2, ZNF506, WNT5B, DNASE2, CD3D, MTOR, CALR, DPEP1, SPHK1, NPM1, MGLL, RPS6KA6, KLC1, TNNC1, HAS3, ANXA7, RPGRIP1, RANGAP1, PAFAH1B1, HNRNPH1, MRPL35, SLC40A1, CNTNAP2, TOR1AIP1, RPS3A, PDE8B, DNAAF2, OR6K2, MAK, OPRK1, ADK, CHMP6, CNGA3, CCT3, STIM2, KITLG, PPP3CB, HYAL3, ALOX15B, SLC20A2, JPH4, ROBO1, TUBGCP6, PAK2, GPRC5B, HSF4, RPL13, MED10, GHSR, RPL22, BIRC2, SNAP25, CTDSPL2, TMX1, GPR15LG, NR5A1, LMOD3, ARG2, TCF4, PLCB2, CAV3, PFKFB1, GNA13, PLSCR1, SPN, WAPL, TGFB1, SLC2A8, HIF1A, MRPS23, LCP1, SCP2, H2AC8, CAT, INPP5B, ZIC1, FOXJ1, RYR3, ACRBP, LYST, NCOA2, GCK, SLC6A1, FGF9, HRAS, GPER1, GCGR, OAS3, KLHL17, RSF1, RPS29, HMGB2, CATSPER2, ZEB1, FRMD6, CADPS2, CCR7, SOCS7, CD4, A2M, DISC1, PSMB7, SLC37A1, CHRM1, OR6C75, ATIC, IHH, LIPJ, STX1A, SLC5A3, ATG2A, AFDN, RNASE2, FEM1B, XRCC3, PIAS3, NME6, SFRP2, PSMA2, VPS52, STC1, SIAH2, NLRP12, DPY19L2, XPC, NLRP3, SORL1, STMN2, PLAT, RILPL1, DOK4, PEX7, SLC4A3, DAG1, NLGN4X, RRM1, ADCY10, PDE2A, TPM1, UPF3B, EFNB2, SPG7, MPIG6B, FSHB, DRAXIN, DVL2, ILF3, GNG11, ELK1, NR1I3, TNFRSF11B, PHIP, CITED2, SPP1, EIF4ENIF1, FOXA3, HLA-DMB, INSL3, TOMM40, USP48, GRSF1, NSMCE2, UQCRHL, BCL11B, DYM, GTF2F2, BAG3, CHMP4C, DMD, FGFR2, IDE, TNFSF4, AGRP, ACVR2B, SOX2, H6PD, CSNK1A1, DDX1, MECP2, HOXB2, TBK1, PEX16, OCRL, DNAJB6, AREG, CCL2, TNIP2, ZNF638, CPM, PRICKLE1, RPL35A, ANO6, CNKSR1, DUSP18, BMP7, SLC48A1, CCL19, OAZ2, ATP5MC3, C7, KIF4A, SLC66A1, FADD, ACTA1, KCNN3, ELF3, RASA3, GSPT1, PPP2CA, MTMR14, M6PR, RNF38, LIF, PGAM5, GPR149, GATM, PTPRK, LCE1E, GPAT4, TONSL, AGTR2, TMTC2, CLIC5, TRMT61A, TSG101, SPARC, OR6C70, LEF1, BTK, PKD2, BLNK, SLC26A4, IFT57, GSTM2, APOA1, ITGAX, ACSS2, DCLK2, MSX1, GABRA5, KCNQ4, WLS, FAT4, ATG16L1, DRD2, OPLAH, RPTOR, OR52P1, CRB2, HOMER1, FNTA, GJA8, CPAP, PF4, G0S2, UTRN, TBC1D24, IRAG2, HOXA9, ANK1, PRAMEF5, NECAB3, C2CD4D, SLC25A18, ATP8A2, DCX, PDGFA, CCL23, PPP1R8, PEDS1-UBE2V1, RCHY1, F2RL1, OAT, CEP85, NDUFA13, CCN2, SHQ1, CLEC2B, ATP6V1C2, CPEB1, CXCL13, TOP2A, MRPL12, ALX1, SART3, PTPRR, TMEM119, OR4F3, EHMT2, RAB27B, TRIM52, SMYD3, ATP1B3, RB1, MFSD2A, FGA, MAPK14, SPTSSB, CREB1, COX5A, ALG2, SPDYA, COL18A1, GCNT3, ENPP3, RAMP2, PCM1, CEP89, NDUFA9, RASSF2, FDXACB1, FFAR4, PSMB5, HBZ, EXOC1, CAPRIN1, ADA, PTH1R, LILRB1, CD247, IFT81, MTMR7, EREG, FHDC1, TMEM11, IL23R, CDKN1B, PRKN, CTCF, NDUFB1, SEMA3E, PABPC1, NUP155, B4GALT1, ATP6V1H, AKAP8, DHRS4, TACR2, CNOT2, ANAPC11, MRPL50, TUBG1, PCOLCE, ABCB6, ATM, HS6ST1, PPARG, KCNJ1, TCFL5, BDH1, SAA1, FOSL1, ASL, SPRY4, SOS1, CST9L, USP9X, ZP1, TNXB, DSP, LCT, RPUSD3, CENPT, NTS, TGFB2, POLR2F, SERPIND1, PTK2, RAPGEF5, CCL7, ACTR2, ABI2, CUL4B, SCGB2A1, GPHN, ATP1B2, TNFRSF11A, RPL12, AKAP9, LUM, ZW10, NRDC, CTH, STXBP3, CTSZ, TP73, WNT4, GNB4, PANX1, SMYD2, MTM1, CAMK2B, MRPL13, MYOCD, GOT2, PAX2, PSPH, BCL2L10, THNSL2, UCP2, SNRPF, CDKN1A, HLA-DPA1, BTG1, ICAM1, NCOA3, AKAP5, C2, ARID3B, UBA52, NDUFS7, SLC2A2, MAPK3, ENO2, IL12A, MRPS5, ACO1, TPGS1, CDC42, PTAFR, CHRM5, UPF1, IL4, POLR2E, SCN3B, BMF, SKP1, XCL1, HRH4, PSMB3, ABCA7, COPA, F12, PSMB8, PMAIP1, SPRED2, DVL3, VAV2, RPS5, BIRC5, ZFHX3, DDX39A, MAD2L1BP, SEMA5A, ADCY6, NELL1, UMODL1, MTSS1, H2AC1, SSR1, ITGB1, PCNA, NOS3, FUT9, GBF1, FASLG, SOX6, DYNC2H1, ANAPC15, PITX1, CD200, TBC1D7, ATG12, RNF213, MUC5B, PTPN6, PTEN, SLC12A8, PKNOX1, TLR4, ABCC2, CCL4, RNF103, FOLH1, INSR, RASGRP4, LMO7, NDUFV2, FOXM1, CD276, SEMA4A, WWTR1, RBM4, BTRC, ACOD1, CFP, PBXIP1, VSX1, ADRA2C, SLC9A3, FGF7, INPP4A, PRC1, RLIM, MTCH1, IL24, PLCD4, SHH, RGS8, TRPC7, SLC22A12, U2AF1, PPARD, MAPK7, UBE2T, SRC, KCNK3, BST2, NCKAP1L, RPS3, PDGFRB, TSPAN10, PLAAT2, EIF3G, FHOD3, JAM2, GMPPA, PTPRD, ISL1, RTP5, GOLGA2, SMG7, PAF1
Column: pone.0200003.s006.txt--Unnamed_140

Genes (1044): DCLRE1A, KCNG1, SPTBN5, DYNC1I2, MAPK8, SLC32A1, CACNB4, MYOM2, ITPR1, ACOD1, RAB29, HLA-DPB1, AKT1, C4BPA, ZNF117, CTH, CNR2, ITGA9, ESRRG, MFF, ST8SIA6, PEX14, DTX3L, INPP5J, AIDA, GRB2, S100A13, CXCL8, NUP153, STIL, PSMD5, PSMB7, PEX13, SKIL, SPI1, PSMD10, STEAP2, OCA2, HYAL2, SOX9, C2CD4D, LIN28B, NDUFB6, UVRAG, GPR18, TSPAN5, PIN1, EXOSC8, POU4F2, BCR, PKIB, KRT71, TRAF6, LAMA5, NSG1, VAV2, PTGS2, TPD52L1, H2AC15, VEGFA, HIF1A, CDCA8, H4C6, MAP3K11, CYTL1, OSBP2, UBL5, POU4F1, NOD2, RWDD3, SMARCD3, DNAJA1, GRIA1, IL1A, SLC34A2, NCKAP1L, IMMP2L, RPS14, HCN2, FXYD2, FPGS, GJC2, CCN2, PLXNA4, GABRA6, BAG4, CCR3, KDM5D, MED4, RELN, ZBTB20, FAM162A, TIPIN, SRC, GALNT9, FN1, BDKRB1, TLR1, PPP2R1B, STING1, DSCAM, RXFP4, USP45, CAV1, LIN28A, ECM1, TUBGCP5, NUCB1, TPP1, TPM1, ZNF205, UBTF, ARHGAP32, PTPRQ, CHST15, PCGF1, ORAI2, DLST, PRKCZ, VAMP7, RAB11B, RPL21, BAG5, THBS3, CLMN, SNX5, RAD54L, TCP10L, MIA3, EEF2, NOX5, PRXL2B, CACNA1A, ADRA1A, CD163L1, GTF2H2, SRMS, SCN2A, PAK1, EGF, ZNF772, RARA, LGALS3, ECT2, ATG14, SRSF5, CCL4, NPFF, KLHL40, CAD, BMP7, DBNL, MICU2, HDAC2, STXBP1, CAMK1, DAAM1, AK5, TMOD3, PSMD11, SIRT1, NXNL1, CLU, PRDM10, PCYOX1L, USP16, DPYSL3, UBE2C, SMPD3, HSD17B8, DVL3, CARD11, KHSRP, RPGRIP1L, UHRF2, PPP2R3A, CD74, SNCA, FGF8, ABCC1, NEK3, CCL2, ZBTB46, PPAN, MRPL37, SGK1, FRS2, BRDT, TYR, PTK2, CCR5, OTUD7A, PCDHGB4, AP2B1, SOCS6, OR10X1, FOXC2, NHEJ1, TNKS, SLC13A3, HAMP, PRKCB, CACNG5, MSTN, RASSF1, TRIP13, RUVBL1, SEMA4D, RNF4, HNF4A, ITK, OAZ3, LRRC7, EXOSC4, SOD1, MRPS31, NEDD4, DRAXIN, DRD1, UQCR10, CCNB1, MEGF9, RIGI, PSMD2, APOA4, ARL15, MUC19, COX5A, MAP3K1, RPS15, IFNA6, RPS7, INO80, EDN1, POM121, FGF18, RELA, HES1, CD27, SLC39A12, TNS4, GNAT3, PAPSS1, TPR, KIF18A, SMURF1, MCM3AP, NUMA1, THOC1, TLCD3B, RNF139, DHX38, CHD2, NKX3-1, CRBN, TUBB4A, TRIM15, SLC22A8, PPP3CB, DHCR24, GJB5, ZPR1, HLA-DRB5, CAPN6, TUBGCP2, RRAGB, FBXO5, GPSM2, COX4I2, MTCH1, CSGALNACT1, DEFA1, GGH, RETSAT, RAC2, PUM2, NKX6-2, CPSF6, GNGT1, NMB, APOA1, HPX, IL1B, KIT, FOXO3, CCR6, AURKC, KIR3DL1, STUB1, HELLS, THBS1, PDE4A, LAG3, MTRR, TH, GBA1, ALS2CL, APLP2, PDGFRA, HNRNPU, ACSM6, NDUFA9, EFNB2, STK11, UQCRQ, DDX5, OR5D14, TBX2, PLXNB1, PTTG1, PIK3CB, DND1, SLC4A7, PLRG1, PPP2R1A, SLC30A6, RSPO3, P2RX1, SLCO4C1, PLAUR, RDH10, TAF9, INPP5K, MYO6, SLC6A1, ACADS, SLC11A1, DOCK11, WSB1, EPB41L5, SETD7, WDR19, THOC6, AGTRAP, SLC26A11, RPS3A, KLHL4, CERT1, SYT13, SYP, ABT1, FOSL1, RNF6, LEP, PSMA6, PSMD7, GEN1, RPL6, JMY, CAMP, NTS, KCNJ11, CYCS, NEUROD1, IGF2, TMEM129, SATB2, LAMC1, BRCA2, TOMM22, COL5A1, RB1, PTGS1, LPAR3, ABCG8, H3C12, GAS6, TRAPPC6A, FADS1, KLF4, PAH, NT5C3A, ERO1A, SCN5A, YWHAE, AIMP2, SOX8, NFATC3, NRF1, ZDHHC23, ATP6V1E1, EDN3, MPRIP, HOXA7, ALG12, NDUFA1, CLVS1, NMT1, MAPK10, NUSAP1, RHO, PKD2L1, CHMP2B, AURKA, DUSP7, GNA12, STOML2, FZD8, P2RY2, TADA2A, TOR1A, DHFR, COLEC12, INPPL1, ATP6V0A2, SLC13A1, IFNAR1, ITGA2B, CACNA2D1, FMOD, PSME2, HPCA, PSMA2, MECOM, AMOTL2, MYZAP, SORD, CCL19, PHB2, PQBP1, IKBKE, ENO3, PSMB10, FREM2, PKD1L1, SNIP1, VAV3, INTS14, ZNF365, MTF2, ACIN1, ITFG2, REEP2, CAPN3, CDK5, RASGRP2, KIF11, RAB8B, FADD, UBL4B, TEAD2, ZNF552, MMP3, CNBP, RPL31, ADRM1, ADGRL1, SLC16A1, MGARP, NUDT12, ACOX2, NINL, TBK1, ATP6V1C1, GAL, ARFGEF1, NHERF1, ATP2A1, SLC16A10, DENND1A, KCNB2, CDH17, MTNR1B, ENPP2, HPCAL4, TGFBR1, HAND2, ICAM3, IRGC, GATA2, MYOG, TNIP3, APOD, ACO2, RPA2, PRDM1, KHK, CHUK, HTR1A, CD3E, PSMA4, DGKK, SMARCD2, VAX1, KIF4B, RPH3A, ATM, SEH1L, STK3, TBXAS1, RAB4A, H2BC1, EIF2AK2, DDX39B, HBM, FYN, EEF2K, H3C8, GSK3B, NCR3, PKD2, LEPR, MRM3, PLPP1, SSH1, GNB4, F7, VASP, ABAT, FIG4, ACER1, NUP155, DPP6, ZEB2, SERPINA10, KIAA0319, BDKRB2, RTN4, PDE6G, PAX2, RABGAP1, ITGA1, CSF3R, RASSF2, PRKCQ, FAM20A, OXR1, KCNK2, C3, RIPK1, PCDH11X, ADGRA2, OVOL2, GJB6, PCSK9, DNAH11, CYP24A1, ASPM, NLE1, CTNNA1, CDK1, INSRR, PDGFD, RPS3, ZC3H8, SPON1, BAD, ITM2C, IARS1, SLC30A9, NIFK, CCND1, ACOXL, ARPC5, SMG1, RPA3, GRN, NFKBIB, BAK1, ROR2, CYP11A1, KIRREL1, AKR1A1, TOP2A, MUTYH, TAOK3, MBD3, HSH2D, FRMPD2, OR6C74, EPHB4, SPC25, ZNF716, KIF21A, JUN, STMN2, THRSP, HSPD1, UGT1A9, ADAM15, RUNX1, ACVR1, SMPD4, NEK6, MBIP, HNRNPA1, TRIM24, SOX17, P4HB, SRGAP2C, TGFB3, CASP3, CLN3, NUP62CL, TMEM67, CBLL1, DCSTAMP, NAV2, MRGPRX2, GPR4, SRRM1, PTPN2, CHGA, IFNB1, LEF1, SNW1, NCOA6, SIX1, NSF, MAGEA3, PALM, RNF20, FDX1, ADNP, LINGO3, WFS1, ERCC5, CHEK1, LIF, CAB39, GYS1, SYT14, RAC3, NDFIP1, PLD1, TCHP, PPP2R3C, PPM1N, AXL, EIF2B1, SNRPG, PFN2, ATP2B2, PROZ, TNRC18, PLEC, GPBAR1, MRPL22, PRKN, SOX14, H2AC19, INS, HMGN5, UBE2S, SNX3, MTAP, CPT1B, ARAP1, MEGF8, FUNDC2, FAF1, ERBB2, SIRT4, PDK2, FURIN, GALC, TNP2, CPOX, KCNK6, PZP, SERPING1, DDX11, TAF12, ALB, PPFIA1, TNFSF8, CAV3, SLC7A9, CLDN7, CR1, NPPA, SLC26A6, DEPDC1, PROX1, RPS8, DEFA3, CHP2, RASAL1, PLA2G2F, TBCE, RCC2, CPNE1, VGLL1, PADI4, POLE4, SYT10, SH3BP4, MASP1, KCNJ2, NFIB, SMYD3, BGN, ANKLE2, FUZ, FMO5, TNNT3, MED12, GPHN, PXN, LTA4H, SLC25A4, MDM2, SMAD4, HMGCS2, TRPM2, PEAK1, LGALSL, SLC25A33, WNT10B, SYT9, LHFPL5, GNB1, TUBB4B, EDNRA, KCNIP4, SVIP, FOXF1, CDKN1B, CDC6, ATP7A, WNT11, ATP13A2, MAPK3, A2M, IWS1, CCDC13, PRKCE, OXSR1, FBXL15, EXOSC5, PKD1, PPP3R2, LTF, GCK, CHRNA5, DENND5B, PIGX, GPR119, ARSB, DAB2IP, HNRNPD, ADIPOQ, NETO2, BMP4, DHFR2, DAB2, ZFP36L1, PSMB11, CTSA, SYNGAP1, IL6, P2RX4, XPO1, ACVR1B, KCNJ4, PRICKLE1, GNG12, YWHAH, CLIC2, BLM, SFXN2, TOPBP1, CIB1, PPARA, PCK2, MT1H, RSRC2, OR5P3, PPFIA3, DRD3, PRKAR2A, WNT3A, POLR3GL, MEFV, CDK16, KAT2A, SLC25A22, MED25, KDM2B, SLC9A3, TXLNA, EPS15L1, TREM2, PPP2CB, RNH1, PLA2G1B, GPNMB, ABI1, B3GNT8, KCTD16, AKR1C1, SPARC, PBK, FAS, CES1, ROM1, TPRKB, TUBGCP4, GCAT, BMPR1B, NSUN4, CDK14, HBEGF, SPRY2, CTNNB1, CEPT1, TRIM13, COX4I1, UFSP2, SELPLG, ATP6AP1, CXCL10, SLC2A3, RNASE10, CUL4A, CSTB, OGDH, MAP2K5, URAD, KCTD17, DNMT3A, RGL3, RXRA, ANG, OR2AP1, TMEM201, RANBP3, STX17, HOXC11, GREM1, CD28, RAD51B, PCSK7, PDE4D, COL14A1, EYA2, TFF1, NOTCH1, SMPD2, TDP1, CHMP4B, PITX3, SMAD3, CDC5L, BTG2, SGCD, IGFBP5, OR4D1, TRIM21, ST8SIA4, DTL, CCR2, SPAG17, HLA-DQA2, TOB1, FOXA1, SCARB1, LARS1, PHF23, KCNA1, CACNG1, FGF19, CAPN2, ANK2, SPP2, MAP2K7, HSP90B1, IFRD1, IDH3G, AKAP13, TNFRSF10B, SEMA4G, PTN, EDNRB, VANGL2, NPHP3, GPER1, NUPR1, CKAP2, SEMA4B, L3MBTL3, PLCG1, CTR9, PIK3C2G, CCR7, IFNA2, FAM89B, SYT4, AKAP6, LMO4, IFNA8, GADD45A, CD34, LLGL1, HTR3C, NEGR1, SLC2A2, LRP6, CENPA, EYA1, BRD7, TNF, ABCA12, C1QBP, PROC, OPCML, KCNE4, INSM1, PPARGC1B, ARHGEF16, EIF2AK3, SEMA4F, FOS, SLC30A1, RBFOX2, ALOX15B, SART1, ARPP21, NFATC2, SCFD1, YKT6, CREBL2, PSMD3, AP3D1, PHOSPHO1, ZNF750, CAMK2B, HCN1, SERPINA9, RNF152, ANKRD13A, PRKCA, BIRC2, RPL13, RHBDL3, FOXM1, OGT, CNOT7, IQSEC1, GLI3, RBPJ, BCL2L1, SSTR4, POSTN, MAP3K13, DIAPH1, NEFH, ATP2B4, P2RX2, PTPRC, FIGN, COXFA4, DDX3Y, CCL17, TNFSF4, GBP7, SPPL2B, ANO4, STAT5B, LRSAM1, SYN2, RPL18A, GLUL, PDGFB, P3H4, SHC3, ACE, LASP1, LRRTM1, MTCL1, ST6GALNAC2, PMF1, FCGR2C, TLR9, NR4A3, SPIRE2, PRKAG2, OR56B2, SLFN11, TRPC3, UTRN, PRKAA1, ASF1B, CDC34, KL, ATP6V1B2, TLR8, NDUFA3, STX3, TEAD4, NRP1, CD207, HCK, MMP7, MYC, SLC1A3, ID3, AREG, PLK3, TNFRSF18, SIX3, PPIF, BFAR, CRH, SLC44A4, DCC, NETO1, SELENOI, PF4, TLR6, SPATA31A3, RIF1, FGF11, MAGI2, CALCA, SOST, COL16A1, CCL18, SYCP2, SRPRA, PDK1, ACTG2, ADAM8, SENP6, ACKR3, SRCAP, NMU, MT1B, PSMB1, HOXA11, GMPR, ADCY9, DSG4, CSNK2A1, SSTR2, BET1L, TPH2, SRSF2, CHMP3, NMNAT2, ENTPD2, GALNT8, ZNF675, KITLG
Column: pone.0200003.s006.txt--Unnamed_141

Genes (1041): PPP2R3A, CDH11, HRC, LTA, PDGFA, PIK3R1, HSPG2, PMAIP1, AGK, ABCA7, RPS6KA6, NEK2, SORL1, SMC6, HLA-DRB4, NTF3, F11R, PRSS57, CCM2L, ADCYAP1, ERCC3, CCAR2, IGFBP5, SNX19, ALG10, C2, AVPR1A, BMP2, ASCL2, SLC1A3, WDR83, TNK2, WDR1, SIAH2, SEC23IP, FZD1, AJAP1, TACR1, KCTD5, MTX3, TP53INP1, KCNK18, SGIP1, TNFSF10, SERPINB3, GCNT2, FKBP8, OCLN, NAP1L4, PRKD1, OSM, CMPK2, FYB1, HAUS1, CEP290, NDUFS4, PLEK, CNTF, HNF4A, NPHP4, ANAPC7, CSNK1D, LPAR4, IRX3, VTI1A, NAT9, JDP2, FRS2, ISL1, SMAD7, PCSK4, PRKCZ, KIAA0586, GRIN2A, GNAI1, MECOM, SOX8, SEZ6, PTEN, GATA3, ITGB2, KIRREL3, MVB12A, PGR, CCDC63, EXT2, MYD88, APLP2, AMER1, PTPRN, SPRR3, IL12RB2, CD28, RP1, ELOC, NR0B1, MIS12, CADM1, ARF1, DCAF6, PDPK1, CACNA1C, POLDIP2, EVL, F2RL1, AIF1, SERPINE2, MAPK7, TAB2, CCR7, DLL4, ELFN1, ACIN1, GNAQ, PARP10, SPDL1, SEC31A, TBX20, SNX27, STMN1, MAP2K2, RFWD3, CNOT10, PLA2G4A, FGF12, RSPO3, SNAP25, DLC1, ATP13A4, WNT5A, CYFIP1, RALB, GNAZ, UIMC1, IFNLR1, UBB, CREBBP, XIAP, MPV17L2, NANP, RPF2, GDE1, SS18, YWHAH, PELP1, STIM2, RPS6, KCNK2, ERH, OR10Z1, CD40LG, NDUFS6, ADRA1B, HUS1B, VEGFA, SEMA3D, FAS, WNT8B, GALR2, APPBP2, PRAMEF2, ANXA3, TP53, VMP1, SOD1, SERINC2, S1PR2, KCNH4, LIF, ACADL, ATP6V0D2, OR7C1, PAK5, AURKA, SEC61A1, RAB17, GRIK5, PSMB4, GRAP2, NFKB1, ATP5F1D, ADCY8, FGF16, UGT1A9, MAP3K11, ITPKA, TRIM26, RPS18, OPRM1, CDH2, CFLAR, RAB1A, RAB27B, ZC3H7B, PSMD3, FBXO21, TADA2B, BBOX1, SLC26A1, NLRP2, NCAN, CDK6, HPCA, ADRA2A, TUBB1, SLC5A1, PCP4, H2AC6, UHRF1, CERK, ABHD12, SCN2B, DDX41, ATF6B, PIF1, BRCA1, ADAM17, CRTAC1, KPNA1, NTM, EPCAM, RPS3A, WNT3A, COBL, CHID1, PSMG2, CCR4, NLRC5, FBXW4, UPF3B, RGN, STOM, TXLNG, S100A6, METTL15, CD1D, RBBP8, PKN1, IFI27, VDR, BRD9, SLC23A1, CLCN3, CAMK2D, MAPK8IP1, SPRTN, STARD8, CLPX, EZH2, PARP12, RPA3, CCDC88B, HNMT, C4B, TSPEAR, EZR, ATXN3, PSEN1, ACVR1, S100P, SKP1, PRPS1, METTL16, CCK, ESAM, BAK1, ABCC10, CEL, C1QBP, PRKAA1, RPSA, RPN2, BAIAP2, DTNBP1, LIAS, LATS2, TSR2, KDM5A, GUCA2B, GPR68, MEF2C, UTS2R, PIK3C3, ITGB3, COPS5, CYB5R1, PTPN6, GPR107, BCL2L11, TGFB1, POLR2E, TAS2R3, VEGFC, PRICKLE1, STX2, TRIM28, ADH6, ACTG1, CACNG8, CDK5, NF2, KEAP1, PPARD, NODAL, ADCY3, SOX4, SPINK5, ZFYVE26, BCAM, CCT8, SEMA4C, CD207, CD3D, NTRK1, TGFB1I1, OR6F1, EIF4A3, HSPB1, VTI1B, PPP2R2A, HSDL2, CALM3, FXYD4, CHERP, TRPC4, DSTYK, SYTL4, TRPC1, ITGA5, BCAP31, VPS33B, F3, ITGA2, STAT3, ATP5F1B, CEP170, OR4A16, CAV3, SP3, MYH6, MAPK14, SCG3, SPCS1, RPL15, AGO4, HVCN1, SLITRK5, FGFR1, CDKL5, NGFR, GSK3B, ACVR1B, SLC2A4, HOXA5, XBP1, ATP5IF1, STING1, TBC1D14, NMB, KCND2, RPS6KB1, NOS2, TRIB3, TUBGCP2, SLC7A7, ARHGDIA, GUCY2D, CPLX2, MCC, IL2RA, CREB3, POMGNT2, ESYT2, CETN1, FOLR1, CUL3, CYCS, RAPGEF1, CDK5RAP2, BMPER, LIN7A, MYH7, SNW1, AP2A1, FCGR2C, GCK, GNGT2, APP, RAD51, SKIC8, SLC8A3, PRDX1, WNT4, PSMB3, RAMP2, ESR1, SEMA4A, PTDSS1, MAP3K7CL, TYK2, CTSB, ERCC1, RANBP2, PLEKHH2, CLEC6A, MSH4, NELFA, TULP3, TREM2, ZNF830, CCL19, IL1B, NMT1, CRYAB, APOBEC3G, CIB2, GPR37L1, DCUN1D3, IL7, SLC39A8, CATSPER3, ITGAD, HIF1A, ENOX2, UBE2N, CHRDL1, VPS37A, PIPOX, CEP63, KRT13, WNT11, GAA, CD38, GRIN2C, SMAD2, LGSN, MEX3D, PKD2, CNOT1, CHMP4A, ID4, NKAP, KCNK1, PIGW, PSMD11, NIPSNAP2, PIH1D1, MICB, H3-4, PIK3R5, DRD2, COL4A3, SLC17A3, E2F1, HSP90AA1, PRDM1, GNG12, MYH14, EIF2S1, MMD2, TLK1, AVP, STOML2, CAT, HRH2, RPL39, SMC1A, SOAT1, SGCD, GRIN1, MAPDA, PLXNC1, ZP3, YIF1A, PSMD4, RAD52, ATP2B1, VAX1, STARD3, FBXW11, ACKR3, STMN3, TNFSF14, ATP5MC1, KRT8, CNGA1, CDK5R2, GFRA2, IKBKE, MECP2, NDEL1, ARX, PSPH, SHTN1, BTNL8, BDKRB1, DNM2, MRPL20, FIS1, CAP1, FCER1G, FBLN1, CASR, PTN, MPO, PCDHB13, RTCB, XRCC5, TGFB3, RAB15, ADO, GRIA2, UGT1A1, FCGR1A, RFX4, BCO2, GAB1, PDE9A, THOC6, WNT9A, CENPK, NOS1, CASP8, GPX1, PARD6B, COL1A2, ACAD8, CREM, NUP98, MYADM, CRH, TNFRSF10B, TSPYL2, DENR, SLC6A11, CD164, ATP8A2, PSMC3, KYAT3, CLASP2, DNAH5, DDX3X, IBTK, ID1, NCK2, PRKCQ, TCHH, CHAT, ORC2, FARP2, MARCKS, AGER, ADCY5, PIP4K2C, KLHL40, POLR2D, ITGA2B, E2F7, SIRT2, DNAI1, CGA, LEPR, TOM1L1, RAG1, RNPS1, AMER3, GNGT1, HSF2BP, NDUFS7, IFT20, OR56A4, MEX3C, ALPK2, ATP6V1F, MICA, CCN2, SEC24B, IFT54, ARSB, GRB2, MCOLN2, MRPL1, TBK1, RALGDS, SEMA3C, CTPS1, SLC22A14, KRTAP5-10, SEMA6C, KCNAB1, PPP1CA, RNF115, ERBB4, UBE3A, NKX3-1, RPS29, ZAP70, IFRD1, PLA2G4C, CASP4, KMT5B, SLC25A4, ITGB1BP1, CTSG, AP1S3, NETO2, WDR43, FZD7, TNR, SDF4, ATP1A2, CBLC, LEP, DCP1A, DBNL, KCNJ3, DKC1, PRMT1, OGN, CSNK2B, ST8SIA1, EPS8, PDSS1, DBT, TNFRSF1A, MARCO, SLC38A2, IL20RB, BLNK, VIL1, TXNRD1, FGF2, KPNA5, MIS18BP1, INSR, VAMP7, APOA1, SPON1, NCSTN, SAA1, CHFR, TIMP1, ACO2, KPTN, CHMP4B, KLK2, CEP152, AREG, OR8U1, EDEM2, SLC25A33, MKS1, HEXB, CHIT1, CRYM, NUDT16, PKD1, USP17L2, SLC1A6, NRG3, SFRP2, UBA52, CA2, BHLHE40, GREM2, FGF10, CHD8, CTTNBP2NL, SLC18A1, RNF217, BACH2, ATP5MF, FGF4, SOX9, PCDHB5, ROR2, CLASP1, ISYNA1, CAPN3, DCP2, ORC1, AGTR2, LAMA5, NFKB2, SHC1, PKD2L1, DGAT2, CACNA1D, CPSF7, KCNC2, RASA2, COG2, CORO1B, CTCF, ITGAV, FLOT2, SSBP3, MYO5A, APBB1, ABL1, CCL11, MBD1, KAT2B, TERB2, NR1I3, STC1, PPIAL4A, SRGAP2, SLC45A3, PLK1, HAL, HNRNPK, TATDN1, SLC5A11, B3GAT2, CD46, CSF1, STAT1, CHRNB1, PTX3, VASP, MAP1B, PPP3CB, RIDA, QRFP, FABP4, HECTD2, TRPA1, CHORDC1, BBS4, GHRHR, RARB, H3-3A, FMNL1, DEFB125, RAC1, HMGCR, FGF20, MT1G, PPARGC1A, PRKACG, MYBBP1A, NOTO, TOB2, RHOG, RDX, SRC, GABRB2, EGR1, FAT4, THBS3, NDUFA10, SSTR2, DHCR24, STK11, PTPN1, AKAP8, ANKRD17, EIF2B1, AKAP1, KATNAL2, INSIG1, REC8, RHOC, SOX15, NDFIP1, TTL, GH1, SLC1A1, CD3E, DTL, HACD4, PLK3, LGALS9, MSTN, LRRK2, ZNF268, TUBG2, CUL7, PPP2R5E, ODAD2, TCP11L1, STARD13, TGFBR2, SEC24A, ATP6V0E2, HMGA2, GRK2, FOXP3, LRP6, CDKN1C, STEAP4, ARHGEF10L, NR1D2, SMURF2, DUSP21, ALDOB, RPP14, ITGA6, IL12RB1, OR5A1, TTN, CEP192, IL5, MAPK9, NBN, GGTLC2, ITGB1, SGK1, IL23A, NT5C1A, DCP1B, ANGPT1, HOXC13, GLA, ARID3B, SSR1, SLC30A3, DAB2IP, FNDC3A, SLC17A7, TNFRSF10A, KRT7, KLHDC8A, EPHX2, EIF4B, RIC1, NPC1, PSMD10, MEIG1, SCIN, TBX5, HSPA2, CAPN2, ADORA1, PDIA3, GAL, IQSEC3, RGS19, PPP3R1, RAB2A, PROM2, KIZ, LIPA, ANXA1, PPM1G, ABCB11, PDHA2, ARID5B, RPL7L1, ANP32E, TUBA8, ADAMTSL1, CAMK2B, AR, KRT40, WAPL, KIF14, TFDP2, DHH, GPSM2, SCN1B, MDFIC, MAP7, UCP1, CACNG4, LTBR, SPP2, BAZ1B, AMPD2, LILRB1, FAM161A, IFNA10, LIMA1, PLS1, COPRS, GBP6, RAB10, BDKRB2, APOA5, ZBTB1, RPL13A, SFPQ, SPAG6, GSC, CXCL10, TRIB2, ERN1, MAPK3, ADIPOQ, LCK, GC, TAMM41, SMAD3, NME3, EDC3, ELOVL2, SEMA4D, FCER1A, SLF2, CCDC22, MYO1B, NETO1, CITED2, EP400, CDS2, SLC24A1, XPA, CHD7, SMPDL3B, ELF2, MT3, GSTA5, SFRP1, NCOR1, TOR1AIP1, HSPA1A, GPR171, ACER2, HSP90AB1, ASAP3, PIGC, EHD1, DCLK1, HFE, ABHD3, PLA2G6, TTC3, SREBF2, ARRB1, EMB, IFNA21, LRRC66, HMOX1, BARD1, STX10, CTNNB1, LYN, SRD5A1, BCL2L1, CCL5, SASH3, PAK1, SEC13, CDC26, FMO1, GLI1, PPP2R1A, DDB1, PFKFB1, WDPCP, SHANK1, BNIP3, SERPINB12, KIF26A, NMUR1, KLHL14, FADD, TGFB2, VLDLR, DEUP1, IL12B, ANTXR1, CARM1, IFT57, SOCS5, ADRB1, SLC7A11, RASGRF1, AQP4, BRAF, CHN1, LHX2, KLRC1, ERBB2, TAB1, SPRN, CDCA8, EFNA3, HLA-DOB, MT2A, RPH3AL, MAPK1, VPS52, ARHGEF25, NEU2, PDPR, CCDC141, NSDHL, XDH, IL12A, SLC25A37, DENND2A, MRPS21, FAM20B, CDH13, FAP, OPN1LW, CHRNA4, HIP1, SLC6A14, PASK, CHRM3, RRP1, GLB1L2, TDO2, MBD3, RXRG, APBB2, JUN, CSNK1A1, LAMA2, GTPBP4, RTF1, RPS7, RHBDD1, STAP1, RFTN2, PEX13, EGFR, FER, GAS2L2, ACTN4, CCL2, PLPP1, WDFY2, GFRA3, RHOD, HMGB1, GBA1, ACO1, CDK1, NT5E, TRAF6, DMC1, F5, CCNB1, NR2E1, MCF2L, PRAMEF20, ABCA12
Column: pone.0200003.s006.txt--Unnamed_142

Paper: PMC6049916 (part 51 of 145)
